Paper: PMC6746171
Gene lists read by software from the paper's tables and supplementary files (Rummagene). Names were converted to human gene symbols, whatever the organism studied; row order is not kept.

Column: v1.xml-Table_1-Symbol
Genes (37): DMRT2, EMX2, GRHL1, HMX1, MEOX2, DLX3, PAX6, POU3F4, GATA3, TFAP2E, PAX3, FOSL2, ZNF750, NR5A2, GATA5, DLX2, ISL1, SIM1, FOXL2, SHOX, GRHL2, BARX2, IRF6, EBF2, TBX2, FOXD1, SIX2, TBX15, ZIC2, SHOX2, SCX, GLIS1, FOXD3, FOXF2, PRDM16, FOXD2, ZNF469

Column: v1.xml-Table_1-Name
Genes (36): TWIST2, GFI1B, NPAS3, DLX2, POU3F4, TBX15, NFIA, MYBL1, SOX10, ZNF469, FOXL2, SCX, MEOX2, SIX2, LIN28B, ZIC2, TFAP2B, SHOX2, DMRT2, TFAP2E, TBX2, FOXE1, GATA5, ZNF750, CREB3L1, SOX17, GATA3, MYF5, EPAS1, FOXD1, POU3F3, OTX2, PIK3R1, FOXD3, PAX3, SHOX

Column: v1.xml-Table_2-Symbol
Genes (45): LDHA, ABCB5, RAMP2, PPP2R2C, PTGDS, AQP1, CDH11, KCNH6, CD200, CDH7, GRHL2, HTR2B, GJA4, CDH23, ADRB3, SLC1A3, EGF, CLDN4, COL8A2, CDH13, BEST3, SNAI1, PDGFA, CALHM5, CLDN5, KCNS3, GJA5, GUCY1A2, GUCY1A1, CDH2, SLC35F4, MPP7, SLC4A1, CLDN1, MYOC, CLDN19, MGARP, THY1, KCNK2, PDGFB, GJB6, ALCAM, CLDN3, CDH4, CDH5

Column: v1.xml-Table_3-Symbol
Genes (37): COL4A6, COL6A6, COL4A5, VWF, THBS2, COL19A1, PTN, NPNT, EGFL6, KERA, LTBP2, MMP27, VIT, LAMC3, VTN, GPC3, SPON2, ADAMTS5, HAPLN1, ADAMTS2, ADAMTS8, HPSE2, OLFML2B, RELN, COLGALT2, DCN, SDC4, P3H2, ACAN, COL6A1, NTN3, COL6A2, LTBP1, CSGALNACT1, MGP, NID1, OGN

Column: v1.xml-Table_4-Symbol
Genes (9): DHRS3, WLS, RHOB, TGFBI, SNAI2, NR2F2, PITX2, TLE5, ALDH2
